Gene lists read by software from the paper's tables and supplementary files (Rummagene). Names were converted to human gene symbols, whatever the organism studied; row order is not kept.

Genes (6): TUBB6 PDPN TAGLN LSP1 TSPO GPNMB
Column: ijms-24-06831.nxml--Gene
Caption: were eleven such SNPs in six genes: LSP1, GPNMB, PDPN, TAGLN, TSPO, and TUBB6 (**Table 4**)  Genomic characteristics of the polymorphisms studied, with primer and probe sequences and PCR conditions *GPNMBTUBB6LSP1TAGLNTSPOPDPN

Paper: PMC10095190
